Paper: PMC12119679
Gene lists read by software from the paper's tables and supplementary files (Rummagene). Names were converted to human gene symbols, whatever the organism studied; row order is not kept.

Column: 13402_2025_1050_MOESM8_ESM.docx-0-Gene; 13402_2025_1050_MOESM8_ESM.docx-0-Primer_sequence_5_to_3
Genes (8): GAPDH, GLI1, GLI2, HIP1, MEF2C, MEF2D, PTCH1, TBP
